Gene lists read by software from the paper's tables and supplementary files (Rummagene). Names were converted to human gene symbols, whatever the organism studied; row order is not kept.

Genes (5): CXCL12 IFNL2 IL1RN LIG3 LTBR
Column: main.nxml--T_cell_proliferation-associated_regulators
Caption: new genes discovered by Legut et al. and known T cell proliferation-related genes (TRGs) (**Table 5**)  Human TRGs that overlap with the TCR set [150]BATFCYP27A1HLA-ALIG3SLC10A7

Genes (5): AHCY CDK1 DCLRE1B IFNL2 MRPL51
Column: main.nxml--Unnamed_1
Caption: new genes discovered by Legut et al. and known T cell proliferation-related genes (TRGs) (**Table 5**)  Human TRGs that overlap with the TCR set [150]BATFCYP27A1HLA-ALIG3SLC10A7

Genes (5): AHNAK CDK2 FOSB IL12B MS4A3
Column: main.nxml--Unnamed_2
Caption: new genes discovered by Legut et al. and known T cell proliferation-related genes (TRGs) (**Table 5**)  Human TRGs that overlap with the TCR set [150]BATFCYP27A1HLA-ALIG3SLC10A7

Genes (5): AKR1C4 CLIC1 GPD1 IL1RN NFYB
Column: main.nxml--Unnamed_3
Caption: new genes discovered by Legut et al. and known T cell proliferation-related genes (TRGs) (**Table 5**)  Human TRGs that overlap with the TCR set [150]BATFCYP27A1HLA-ALIG3SLC10A7

Genes (5): ATF6B CXCL12 GPN3 ITM2A RAN
Column: main.nxml--Unnamed_4
Caption: new genes discovered by Legut et al. and known T cell proliferation-related genes (TRGs) (**Table 5**)  Human TRGs that overlap with the TCR set [150]BATFCYP27A1HLA-ALIG3SLC10A7

Genes (5): BATF CYP27A1 HLA-A LIG3 SLC10A7
Column: main.nxml--Unnamed_5
Caption: new genes discovered by Legut et al. and known T cell proliferation-related genes (TRGs) (**Table 5**)  Human TRGs that overlap with the TCR set [150]BATFCYP27A1HLA-ALIG3SLC10A7

Genes (5): ADA HOMER1 ITM2A MRPL51 NGFR
Column: main.nxml--Unnamed_6
Caption: new genes discovered by Legut et al. and known T cell proliferation-related genes (TRGs) (**Table 5**)  Human TRGs that overlap with the TCR set [150]BATFCYP27A1HLA-ALIG3SLC10A7

Genes (21): ADA AHCY AHNAK AKR1C4 B2M CALML3 CD19 CDK1 CLIC1 CXCL12 CYP27A1 DCLRE1B FOSB GPD1 GPN3 HOMER1 IL1RN ITM2A NFYB RAN ZNF830
Column: main.nxml--Gene
Caption: new genes discovered by Legut et al. and known T cell proliferation-related genes (TRGs) (**Table 5**)  Human TRGs that overlap with the TCR set [150]BATFCYP27A1HLA-ALIG3SLC10A7

Genes (5): BATF CLIC1 CYP27A1 IFNL2 ITM2A
Column: main.nxml--TPRs_that_overlap_with_the_TCR_set
Caption: new genes discovered by Legut et al. and known T cell proliferation-related genes (TRGs) (**Table 5**)  Human TRGs that overlap with the TCR set [150]BATFCYP27A1HLA-ALIG3SLC10A7

Genes (6): ADA CALML3 DBI HOMER1 LTBR ZNF830
Column: main.nxml--Human_TRGs_that_overlap_with_the_TCR_set
Caption: new genes discovered by Legut et al. and known T cell proliferation-related genes (TRGs) (**Table 5**)  Human TRGs that overlap with the TCR set [150]BATFCYP27A1HLA-ALIG3SLC10A7

Paper: PMC10637962
